Paper: PMC10822927
Source: Rummagene, which extracts columns of genes from supplementary tables. Genes are given as human symbols even where the study used another organism, and not in the table's order.

Column: fimmu-14-1256558.nxml-Table_2-Gene
Genes (8): ANKRD22, BATF2, BHLHE40, BTN3A1, C1QB, FCGR1A, GBP2, STAT1

Column: DataSheet_1.docx-0-GENE
Genes (10): ANKRD22, BATF2, BHLHE40, BTN3A1, C1QB, FCGR1A, GBP2, POLR2A, RPLP2, STAT1

Column: DataSheet_1.docx-1-GENE
Genes (9): ANKRD22, BATF2, BHLHE40, BTN3A1, C1QB, FCGR1A, GBP2, SEPTIN4, STAT1
